Paper: PMC10212276
Gene lists read by software from the paper's tables and supplementary files (Rummagene). Names were converted to human gene symbols, whatever the organism studied; row order is not kept.

Column: CTM2-13-e1276-s024.xls-ALT_enhancing-hgnc_symbol
Caption: fatigue‐related symptoms, and mortality were observed only in patients with AH (Tables 1 and S1–**S27**)  Supplementary information  Click here for additional data file
Genes (79): AASDHPPT, ACP1, ATM, ATR, ATRIP, BLM, BRCA2, CBX3, CDKN1A, DNA2, DNMT1, E2F1, EID3, ERCC4, ERCC5, FANCA, FEN1, H3-3A, HDAC7, HMBOX1, KDM1A, KMT5C, LIG1, MICA, MORC3, MRE11, MUS81, NBN, NR2C1, NR2C2, NSMCE2, PARP2, PDGFRA, PML, POLA1, POLA2, POLD1, POLD2, POLD3, POLD4, POLE, POLE2, POLE3, POLE4, POLH, PRIM1, PRIM2, RAD50, RAD51AP1, RAD51C, RAP1A, RB1, RFC1, RFC2, RFC3, RFC4, RFC5, RIF1, RINT1, RPA3, SLX1A, SLX4, SMC5, SMC6, SP100, SUMO1, SUMO2, SUMO3, TEP1, TOP2A, TOP3A, TP53BP1, UBE2I, UCHL1, WRN, XRCC3, XRCC6, ZBTB48, ZNF827

Column: CTM2-13-e1276-s015.xls-OxPhos_Heatmap-Unnamed_0; CTM2-13-e1276-s026.xls-OxPhos_Heatmap-Unnamed_0
Caption: DEGs from the pseudobulk dataset (Figure 1D and E, DEGs in Tables S4 and **S5**)  Supplementary information  Click here for additional data file
Genes (200): ABCB7, ACAA1, ACAA2, ACADM, ACADSB, ACADVL, ACAT1, ACO2, AFG3L2, AIFM1, ALAS1, ALDH6A1, ATP1B1, ATP5F1A, ATP5F1B, ATP5F1C, ATP5F1D, ATP5F1E, ATP5MC1, ATP5MC2, ATP5MC3, ATP5ME, ATP5MF, ATP5MG, ATP5PB, ATP5PD, ATP5PF, ATP5PO, ATP6AP1, ATP6V0B, ATP6V0C, ATP6V0E1, ATP6V1C1, ATP6V1D, ATP6V1E1, ATP6V1F, ATP6V1G1, ATP6V1H, BAX, BCKDHA, BDH2, CASP7, COX10, COX11, COX15, COX17, COX4I1, COX5A, COX5B, COX6A1, COX6B1, COX6C, COX7A2, COX7A2L, COX7B, COX7C, COX8A, COXFA4, CPT1A, CS, CYB5A, CYB5R3, CYC1, CYCS, DECR1, DLAT, DLD, DLST, ECH1, ECHS1, ECI1, ETFA, ETFB, ETFDH, FDX1, FH, FXN, GLUD1, GOT2, GPI, GPX4, GRPEL1, HADHA, HADHB, HCCS, HSD17B10, HSPA9, HTRA2, IDH1, IDH2, IDH3A, IDH3B, IDH3G, IMMT, ISCA1, ISCU, LDHA, LDHB, LRPPRC, MAOB, MDH1, MDH2, MFN2, MGST3, MPC1, MRPL11, MRPL15, MRPL34, MRPL35, MRPS11, MRPS12, MRPS15, MRPS22, MRPS30, MTRF1, MTRR, MTX2, NDUFA1, NDUFA2, NDUFA3, NDUFA5, NDUFA6, NDUFA7, NDUFA8, NDUFA9, NDUFAB1, NDUFB1, NDUFB2, NDUFB3, NDUFB4, NDUFB5, NDUFB6, NDUFB7, NDUFB8, NDUFC1, NDUFC2, NDUFS1, NDUFS2, NDUFS3, NDUFS4, NDUFS6, NDUFS7, NDUFS8, NDUFV1, NDUFV2, NNT, NQO2, OAT, OGDH, OPA1, OXA1L, PDHA1, PDHB, PDHX, PDK4, PDP1, PHB2, PHYH, PMPCA, POLR2F, POR, PRDX3, RETSAT, RHOT1, RHOT2, SDHA, SDHB, SDHC, SDHD, SLC25A11, SLC25A12, SLC25A20, SLC25A3, SLC25A4, SLC25A5, SLC25A6, SUCLA2, SUCLG1, SUPV3L1, SURF1, TCIRG1, TIMM10, TIMM13, TIMM17A, TIMM50, TIMM8B, TIMM9, TOMM22, TOMM70, UQCR10, UQCR11, UQCRB, UQCRC1, UQCRC2, UQCRFS1, UQCRH, UQCRQ, VDAC1, VDAC2, VDAC3

Column: CTM2-13-e1276-s001.xls-Glycolysis_Heatmap-Unnamed_0
Caption: Supplementary information  Click here for additional data file
Genes (183): ABCB6, ADORA2B, AGL, AGRN, AK3, AK4, AKR1A1, ALDH7A1, ALDH9A1, ALDOA, ALDOB, ALG1, ANG, ANKZF1, ARPP19, ARTN, AURKA, B3GALT6, B3GAT1, B3GAT3, B3GNT3, B4GALT1, B4GALT2, B4GALT4, B4GALT7, BIK, BPNT1, CACNA1H, CAPN5, CASP6, CD44, CDK1, CENPA, CHPF, CHPF2, CHST12, CHST2, CHST6, CITED2, CLN6, COG2, COL5A1, COPB2, CTH, CXCR4, CYB5A, DDIT4, DEPDC1, DLD, DPYSL4, DSC2, ECD, EFNA3, EGLN3, ELF3, ENO1, ENO2, ERO1A, EXT1, EXT2, FAM162A, FKBP4, FUT8, G6PD, GAL3ST1, GALE, GALK1, GALK2, GCLC, GFPT1, GFUS, GLCE, GLRX, GMPPA, GMPPB, GNE, GNPDA1, GOT1, GOT2, GPC1, GPC3, GPC4, GUSB, GYS1, GYS2, HAX1, HDLBP, HK2, HMMR, HOMER1, HS2ST1, HSPA5, IDH1, IDUA, IER3, IGFBP3, IL13RA1, IRS2, ISG20, KDELR3, KIF20A, KIF2A, LCT, LDHA, LDHC, LHPP, MDH1, MDH2, ME1, ME2, MED24, MERTK, MET, MIF, MIOX, MPI, MXI1, NANP, NASP, NDUFV3, NOL3, NSDHL, NT5E, P4HA1, P4HA2, PAM, PAXIP1, PC, PDK3, PFKFB1, PFKP, PGAM1, PGAM2, PGK1, PGLS, PGM2, PHKA2, PKM, PKP2, PLOD1, PLOD2, PMM2, POLR3K, PPFIA4, PPIA, PPP2CB, PRPS1, PSMC4, PYGB, PYGL, QSOX1, RARS1, RBCK1, RPE, RRAGD, SAP30, SDC1, SDC2, SDC3, SDHC, SLC16A3, SLC25A10, SLC25A13, SLC35A3, SLC37A4, SOD1, SPAG4, SRD5A3, STMN1, TALDO1, TGFA, TGFBI, TKTL1, TPBG, TPI1, TPST1, TXN, UGP2, VCAN, VEGFA, VLDLR, XYLT2, ZNF292

Column: CTM2-13-e1276-s014.xls-Supp_Figure_4E_DNA_repair-DNA_repair
Caption: binding, DNA‐repair, telomerase activity, and telomerase localisation were noted (Figures 5A–E and S11A–F; Tables **S26**)  Supplementary information  Click here for additional data file
Genes (122): APEX1, APLF, ATM, ATR, ATRIP, AURKA, BARD1, BCCIP, BLM, BRCA1, BRCA2, BRIP1, CEP164, CHEK1, CHEK2, CHFR, CHTF18, CLSPN, CNOT12, CREBBP, CTBP1, DCLRE1A, DCLRE1C, EID3, ERCC1, ERCC2, ERCC3, ERCC4, ERCC5, FAAP100, FAAP24, FANCA, FANCB, FANCC, FANCD2, FANCE, FANCF, FANCG, FANCI, FANCL, FANCM, FEN1, GEN1, HELZ, HUS1, INO80C, ISG20, LIG1, LIG3, LIG4, LRATD2, MCPH1, MLH1, MRE11, MSH2, MSH3, MSH5, MSH6, MUS81, MUTYH, NABP1, NBN, NDC80, NEK7, NSMCE2, NSMCE3, NSMCE4A, PALB2, PCNA, PML, PMS1, PMS2, POLH, POLL, POLM, PRKDC, RAD1, RAD17, RAD18, RAD23B, RAD50, RAD51AP1, RAD51B, RAD51C, RAD51D, RAD52, RAD54B, RAD9A, RB1, RBBP8, RECQL, RECQL4, RECQL5, REV1, RIF1, RNF8, RPA1, RPA2, RPA3, SEM1, SFR1, SMARCAL1, SMC5, SMC6, SWI5, TOP2A, TOP2B, TOP3B, TOPBP1, TP53BP1, TRIM28, TRIP13, UIMC1, WRN, WRNIP1, XRCC1, XRCC2, XRCC3, XRCC4, XRCC5, XRCC6, ZSWIM7

Column: CTM2-13-e1276-s022.xls-Antioxidant_Heatmap-Unnamed_0
Caption: expression of components of these pathways in the four subject groups (Figure S9B–E; Tables S8–**S11**)  Supplementary information  Click here for additional data file
Genes (58): CAT, CCS, CP, ERP44, GLRX, GLRX2, GLRX3, GLRX5, GPX2, GPX3, GPX4, GPX6, GPX7, GSR, LPO, MPO, MSRA, MT1A, MT1B, MT1E, MT1F, MT1G, MT1H, MT1M, MT1X, MT2A, NME8, NME9, NXNL1, PDIA6, PRDX1, PRDX2, PRDX3, PRDX4, PRDX5, PRDX6, SOD1, SOD2, SRXN1, TMX1, TMX2, TMX3, TMX4, TXN, TXN2, TXNDC11, TXNDC12, TXNDC17, TXNDC2, TXNDC5, TXNDC9, TXNIP, TXNL1, TXNL4A, TXNL4B, TXNRD1, TXNRD2, TXNRD3

Column: CTM2-13-e1276-s021.xls-Mitochondria_Heatmap-Unnamed_0; CTM2-13-e1276-s003.xls-Mitochondria_Heatmap-Unnamed_0
Caption: the pseudobulk datasets of mitochondrial and ETC/oxidative phosphorylation DEGs (Figure S3A and B; Tables **S6**)  Supplementary information  Click here for additional data file
Genes (1095): AADAT, AARS2, AASS, ABAT, ABCA9, ABCB10, ABCB6, ABCB7, ABCB8, ABCD1, ABCD2, ABCD3, ABHD10, ABHD11, ACAA1, ACAA2, ACACA, ACACB, ACAD10, ACAD11, ACAD8, ACAD9, ACADM, ACADS, ACADSB, ACADVL, ACAT1, ACCS, ACLY, ACO2, ACOD1, ACOT11, ACOT13, ACOT2, ACOT7, ACOT9, ACP6, ACSF2, ACSF3, ACSL1, ACSL6, ACSM1, ACSM2A, ACSM2B, ACSM3, ACSM5, ACSS1, ACSS3, ADCK1, ADCK2, ADCK5, ADCY10, ADHFE1, AFG1L, AFG3L2, AGK, AGMAT, AGPAT4, AGPAT5, AGXT, AHCYL1, AIFM1, AIFM2, AIFM3, AK2, AK3, AK4, AKAP1, AKAP10, AKR7A2, ALAS1, ALAS2, ALDH18A1, ALDH1B1, ALDH1L1, ALDH1L2, ALDH2, ALDH3A2, ALDH4A1, ALDH5A1, ALDH6A1, ALDH7A1, ALDH9A1, ALKBH1, ALKBH7, AMACR, AMT, ANGEL2, APEX1, APOO, APOOL, ARF5, ARG2, ARL2, ARMC10, ARMCX1, ARMCX2, ARMCX3, ARMCX6, ASPNAT, ATAD1, ATAD3A, ATAD3B, ATP23, ATP5F1A, ATP5F1B, ATP5F1C, ATP5F1D, ATP5F1E, ATP5IF1, ATP5MC1, ATP5MC2, ATP5MC3, ATP5ME, ATP5MF, ATP5MF-PTCD1, ATP5MG, ATP5MJ, ATP5MK, ATP5PB, ATP5PD, ATP5PF, ATP5PO, ATPAF1, ATPAF2, AUH, AURKAIP1, BAD, BAK1, BAX, BBC3, BCAT2, BCKDHA, BCKDHB, BCKDK, BCL2, BCL2A1, BCL2L1, BCL2L10, BCL2L11, BCL2L13, BCL2L2, BCO2, BCS1L, BDH1, BID, BIK, BLOC1S1, BNIP3, BNIP3L, BOK, BOLA1, BOLA3, BPHL, C15orf61, C1QBP, C2orf69, C5orf63, C6orf136, C8orf82, CA5A, CA5B, CARS2, CASP3, CASP8, CASP9, CAT, CBR3, CBR4, CCDC127, CCDC51, CCDC90B, CDK5RAP1, CEP89, CHCHD1, CHCHD10, CHCHD2, CHCHD3, CHCHD4, CHCHD5, CHCHD6, CHCHD7, CHDH, CHPT1, CISD1, CISD3, CKMT2, CLPB, CLPP, CLPX, CLYBL, CMC1, CMC2, CMC4, CMPK2, COA1, COA3, COA4, COA5, COA6, COA7, COASY, COMT, COMTD1, COQ10A, COQ10B, COQ2, COQ3, COQ4, COQ5, COQ6, COQ7, COQ8A, COQ8B, COQ9, COX10, COX11, COX14, COX15, COX16, COX17, COX18, COX19, COX20, COX4I1, COX5A, COX5B, COX6A1, COX6B1, COX6B2, COX6C, COX7A2, COX7A2L, COX7B, COX7C, COX8A, COX8C, COXFA4, COXFA4L3, CPOX, CPS1, CPT1A, CPT1B, CPT1C, CPT2, CRAT, CRLS1, CROT, CRY1, CRYZ, CS, CSKMT, CYB5B, CYB5R3, CYC1, CYCS, CYP24A1, CYP27A1, CYP27B1, D2HGDH, DAP3, DARS2, DBI, DBT, DCAKD, DCXR, DDX28, DECR1, DELE1, DGLUCY, DGUOK, DHODH, DHRS1, DHRS2, DHRS4, DHRS7B, DHTKD1, DHX30, DIABLO, DLAT, DLD, DLST, DMAC1, DMAC2, DMGDH, DMPK, DNA2, DNAJA3, DNAJC11, DNAJC15, DNAJC19, DNAJC28, DNAJC30, DNAJC4, DNLZ, DNM1L, DTYMK, DUS2, DUT, EARS2, ECH1, ECHDC1, ECHDC2, ECHDC3, ECHS1, ECI1, ECI2, ECSIT, EFHD1, EHHADH, ELAC2, ENDOG, EPHX2, ERAL1, ETFA, ETFB, ETFBKMT, ETFDH, ETFRF1, ETHE1, EXD2, EXOG, FAHD1, FAHD2A, FAM162A, FAM185A, FARS2, FASN, FASTK, FASTKD1, FASTKD2, FASTKD3, FASTKD4, FASTKD5, FBXL4, FDPS, FDX1, FDX2, FDXR, FECH, FH, FHIT, FIS1, FKBP10, FKBP8, FLAD1, FMC1, FOXRED1, FPGS, FTH1, FUNDC1, FUNDC2, FXN, GADD45GIP1, GATB, GATC, GATD3, GATM, GCAT, GCDH, GCSH, GDAP1, GFER, GFM1, GFM2, GHITM, GLDC, GLOD4, GLRX2, GLRX5, GLS, GLS2, GLUD1, GLUD2, GLYAT, GLYCTK, GOLPH3, GOT2, GPAM, GPAT2, GPD2, GPT2, GPX4, GRHPR, GRPEL1, GRPEL2, GRSF1, GSR, GSTK1, GSTZ1, GTPBP10, GTPBP3, GTPBP6, GUF1, GUK1, HADH, HADHA, HADHB, HAGH, HARS2, HCCS, HDHD3, HDHD5, HEBP1, HEMK1, HIBADH, HIBCH, HIGD1A, HIGD2A, HINT1, HINT2, HINT3, HMGCL, HOGA1, HPDL, HSCB, HSD17B10, HSD17B4, HSD17B8, HSDL1, HSDL2, HSPA9, HSPD1, HSPE1, HTATIP2, HTD2, HTRA2, IARS2, IBA57, IDE, IDH2, IDH3A, IDH3B, IDH3G, IDI1, IFI27, IMMP1L, IMMP2L, IMMT, ISCA1, ISCA2, ISCU, ISOC2, IVD, KGD4, KMO, KYAT3, L2HGDH, LACTB, LACTB2, LAP3, LARS2, LDHAL6B, LDHB, LDHD, LETM1, LETM2, LETMD1, LIAS, LIG3, LIPT1, LIPT2, LONP1, LRPPRC, LYPLA1, LYPLAL1, LYRM1, LYRM2, LYRM4, LYRM7, LYRM9, MACROD1, MAIP1, MALSU1, MAOA, MAOB, MARCHF5, MARS2, MAVS, MCAT, MCCC1, MCCC2, MCCD1, MCEE, MCL1, MCRIP2, MCU, MCUB, MCUR1, MDH2, ME2, ME3, MECR, METAP1D, METTL15, METTL17, METTL4, METTL5, METTL8, MFF, MFN1, MFN2, MGARP, MGME1, MGST1, MGST3, MICU1, MICU2, MICU3, MIEF1, MIEF2, MIGA1, MIGA2, MIMS1, MIMS2, MIPEP, MISO1, MIX23, MLYCD, MMAA, MMAB, MMADHC, MOCS1, MPC1, MPC1L, MPC2, MPST, MPV17, MPV17L, MPV17L2, MRM1, MRM2, MRM3, MRPL1, MRPL10, MRPL11, MRPL12, MRPL13, MRPL14, MRPL15, MRPL16, MRPL17, MRPL18, MRPL19, MRPL2, MRPL20, MRPL21, MRPL22, MRPL23, MRPL24, MRPL27, MRPL28, MRPL3, MRPL30, MRPL32, MRPL33, MRPL34, MRPL35, MRPL36, MRPL37, MRPL38, MRPL39, MRPL4, MRPL40, MRPL41, MRPL42, MRPL43, MRPL44, MRPL45, MRPL46, MRPL47, MRPL48, MRPL49, MRPL50, MRPL51, MRPL52, MRPL53, MRPL54, MRPL55, MRPL57, MRPL58, MRPL9, MRPS10, MRPS11, MRPS12, MRPS14, MRPS15, MRPS16, MRPS17, MRPS18A, MRPS18B, MRPS18C, MRPS2, MRPS21, MRPS22, MRPS23, MRPS24, MRPS25, MRPS26, MRPS27, MRPS28, MRPS30, MRPS31, MRPS33, MRPS34, MRPS35, MRPS5, MRPS6, MRPS7, MRPS9, MRRF, MRS2, MSRA, MSRB2, MSRB3, MT-ATP6, MT-ATP8, MT-CO1, MT-CO2, MT-CO3, MT-CYB, MT-ND1, MT-ND2, MT-ND3, MT-ND4, MT-ND4L, MT-ND5, MT-ND6, MTARC1, MTARC2, MTCH1, MTCH2, MTERF1, MTERF2, MTERF3, MTERF4, MTFMT, MTFP1, MTFR1, MTFR1L, MTFR2, MTG1, MTG2, MTHFD1L, MTHFD2, MTHFD2L, MTHFS, MTIF2, MTIF3, MTO1, MTPAP, MTRF1, MTRF1L, MTRFR, MTX1, MTX2, MTX3, MUL1, MUTYH, MYO19, NADK2, NAGS, NARS2, NAXD, NAXE, NBR1, NDUFA1, NDUFA10, NDUFA11, NDUFA12, NDUFA13, NDUFA2, NDUFA3, NDUFA5, NDUFA6, NDUFA7, NDUFA8, NDUFA9, NDUFAB1, NDUFAF1, NDUFAF2, NDUFAF3, NDUFAF4, NDUFAF5, NDUFAF6, NDUFAF7, NDUFAF8, NDUFB1, NDUFB10, NDUFB11, NDUFB2, NDUFB3, NDUFB4, NDUFB5, NDUFB6, NDUFB7, NDUFB8, NDUFB9, NDUFC1, NDUFC2, NDUFS1, NDUFS2, NDUFS3, NDUFS4, NDUFS5, NDUFS6, NDUFS7, NDUFS8, NDUFV1, NDUFV2, NDUFV3, NEU4, NFS1, NFU1, NGRN, NIF3L1, NIPSNAP1, NIPSNAP2, NIPSNAP3A, NIPSNAP3B, NIT1, NIT2, NLN, NLRX1, NME3, NME4, NME6, NMNAT3, NNT, NOA1, NOCT, NRDC, NSUN2, NSUN3, NSUN4, NT5DC2, NT5DC3, NT5M, NTHL1, NUBPL, NUDT13, NUDT19, NUDT2, NUDT5, NUDT6, NUDT8, NUDT9, OAT, OCIAD1, OCIAD2, OGDH, OGG1, OMA1, OPA1, OPA3, OSBPL1A, OSGEPL1, OXA1L, OXCT1, OXCT2, OXLD1, OXNAD1, OXR1, OXSM, PABPC5, PAICS, PAM16, PANK2, PARK7, PARL, PARS2, PC, PCBD2, PCCA, PCCB, PCK2, PDE12, PDE2A, PDF, PDHA1, PDHB, PDHX, PDK1, PDK2, PDK3, PDK4, PDP1, PDP2, PDPR, PDSS1, PDSS2, PET100, PET117, PEX11B, PGAM5, PGS1, PHB1, PHB2, PHYH, PICK1, PIF1, PIGBOS1, PINK1, PISD, PITRM1, PLD6, PLGRKT, PLPBP, PLSCR3, PMAIP1, PMPCA, PMPCB, PNKD, PNPLA8, PNPO, PNPT1, POLB, POLDIP2, POLG, POLG2, POLQ, POLRMT, PPA2, PPIF, PPM1K, PPOX, PPTC7, PRDX2, PRDX3, PRDX4, PRDX5, PRDX6, PRELID1, PRELID2, PRELID3A, PRELID3B, PREPL, PRIMPOL, PRKACA, PRKN, PRODH, PRSS35, PTCD1, PTCD2, PTCD3, PTGES2, PTGR3, PTPMT1, PTRH1, PTRH2, PUS1, PUSL1, PXMP2, PXMP4, PYCR1, PYCR2, PYURF, QDPR, QRSL1, QTRT1, RAB24, RAB5IF, RARS2, RBFA, RCC1L, RDH13, RDH14, RECQL4, REXO2, RFK, RHOT1, RHOT2, RIDA, RMDN1, RMDN3, RMND1, RNASEH1, ROMO1, RPIA, RPUSD3, RPUSD4, RSAD1, RTL10, RTN4IP1, SAMM50, SARDH, SARS2, SCO1, SCO2, SCP2, SDHA, SDHAF1, SDHAF2, SDHAF3, SDHAF4, SDHB, SDHC, SDHD, SDR39U1, SDSL, SELENOO, SEPTIN4, SERAC1, SERHL2, SETD9, SFXN1, SFXN2, SFXN3, SFXN4, SFXN5, SHMT2, SIRT3, SIRT4, SIRT5, SLC25A1, SLC25A10, SLC25A11, SLC25A12, SLC25A13, SLC25A14, SLC25A15, SLC25A16, SLC25A18, SLC25A19, SLC25A20, SLC25A21, SLC25A22, SLC25A23, SLC25A24, SLC25A25, SLC25A26, SLC25A27, SLC25A28, SLC25A29, SLC25A3, SLC25A30, SLC25A32, SLC25A33, SLC25A34, SLC25A35, SLC25A36, SLC25A37, SLC25A38, SLC25A39, SLC25A4, SLC25A40, SLC25A41, SLC25A42, SLC25A43, SLC25A44, SLC25A45, SLC25A46, SLC25A47, SLC25A5, SLC25A51, SLC25A52, SLC25A53, SLC25A6, SLC30A9, SLC8B1, SLIRP, SMDT1, SMIM20, SMIM8, SNAP29, SND1, SOD1, SOD2, SPATA19, SPATA20, SPG7, SPHK2, SPIRE1, SPR, SPRYD4, SPTLC2, SQOR, SSBP1, STAR, STARD7, STOM, STOML2, STX17, STYXL1, SUCLA2, SUCLG1, SUCLG2, SUGCT, SUOX, SUPV3L1, SURF1, SYNJ2BP, TACO1, TAMM41, TARS2, TCAIM, TDRKH, TEFM, TFAM, TFB1M, TFB2M, THEM4, THEM5, THG1L, THNSL1, TIMCC, TIMM10, TIMM10B, TIMM13, TIMM17A, TIMM17B, TIMM21, TIMM22, TIMM23, TIMM29, TIMM44, TIMM50, TIMM8A, TIMM8B, TIMM9, TIMMDC1, TK2, TMEM11, TMEM126A, TMEM126B, TMEM143, TMEM14C, TMEM177, TMEM186, TMEM205, TMEM65, TMEM70, TMLHE, TOMM20, TOMM20L, TOMM22, TOMM34, TOMM40, TOMM40L, TOMM5, TOMM7, TOMM70, TOP1MT, TOP3A, TRAP1, TRIAP1, TRIT1, TRMT1, TRMT10C, TRMT2B, TRMT5, TRMT61B, TRMU, TRNT1, TRUB2, TSFM, TSPO, TST, TSTD1, TSTD3P, TTC19, TUFM, TWNK, TXN2, TXNRD1, TXNRD2, UCP1, UCP2, UCP3, UNG, UQCC1, UQCC2, UQCC3, UQCC4, UQCR10, UQCR11, UQCRB, UQCRC1, UQCRC2, UQCRFS1, UQCRH, UQCRQ, USP30, VARS2, VDAC1, VDAC2, VDAC3, VPS13D, VWA8, WARS2, XPNPEP3, YARS2, YBEY, YME1L1, YRDC

Column: CTM2-13-e1276-s004.xls-ROS_Heatmap-Unnamed_0
Caption: Supplementary information  Click here for additional data file
Genes (49): ABCC1, ATOX1, CAT, CDKN2D, EGLN2, ERCC2, FES, FTL, G6PD, GCLC, GCLM, GLRX, GLRX2, GPX3, GPX4, GSR, HHEX, HMOX2, IPCEF1, JUNB, LAMTOR5, LSP1, MBP, MGST1, MPO, MSRA, NDUFA6, NDUFB4, NDUFS2, NQO1, OXSR1, PDLIM1, PFKP, PRDX1, PRDX2, PRDX4, PRDX6, PRNP, PTPA, SBNO2, SCAF4, SELENOS, SOD1, SOD2, SRXN1, STK25, TXN, TXNRD1, TXNRD2

Column: CTM2-13-e1276-s025.xls-TCA_Heatmap-Unnamed_0
Caption: LPS stimulated, HC, AH, and a pseudobulk heatmap for complexes II‐V (Figures S5 to **S8**)  Supplementary information  Click here for additional data file
Genes (27): ACLY, ACO1, ACO2, CS, DLAT, DLD, DLST, FH, IDH1, IDH2, IDH3A, IDH3B, IDH3G, MDH1, MDH2, OGDH, PC, PCK2, PDHA1, PDHB, SDHA, SDHB, SDHC, SDHD, SUCLA2, SUCLG1, SUCLG2

Column: CTM2-13-e1276-s008.xls-ETC_Heatmap-Unnamed_0
Caption: ETC/oxidative phosphorylation DEGs from the pseudobulk dataset (Figure 1D and E, DEGs in Tables **S4**)  Supplementary information  Click here for additional data file
Genes (93): ATP5F1A, ATP5F1B, ATP5F1C, ATP5F1D, ATP5F1E, ATP5IF1, ATP5MC1, ATP5MC2, ATP5MC3, ATP5ME, ATP5MF, ATP5MG, ATP5MJ, ATP5MK, ATP5PB, ATP5PD, ATP5PF, ATP5PO, COX4I1, COX5A, COX5B, COX6A1, COX6B1, COX6B2, COX6C, COX7A2, COX7B, COX7C, COX8A, COX8C, CYC1, MT-ATP6, MT-ATP8, MT-CO1, MT-CO2, MT-CO3, MT-CYB, MT-ND1, MT-ND2, MT-ND3, MT-ND4, MT-ND4L, MT-ND5, MT-ND6, NDUFA1, NDUFA10, NDUFA11, NDUFA12, NDUFA13, NDUFA2, NDUFA3, NDUFA5, NDUFA6, NDUFA7, NDUFA8, NDUFA9, NDUFAB1, NDUFB1, NDUFB10, NDUFB11, NDUFB2, NDUFB3, NDUFB4, NDUFB5, NDUFB6, NDUFB7, NDUFB8, NDUFB9, NDUFC1, NDUFC2, NDUFS1, NDUFS2, NDUFS3, NDUFS4, NDUFS5, NDUFS6, NDUFS7, NDUFS8, NDUFV1, NDUFV2, NDUFV3, SDHA, SDHB, SDHC, SDHD, UQCR10, UQCR11, UQCRB, UQCRC1, UQCRC2, UQCRFS1, UQCRH, UQCRQ
